Paper: PMC10799900
Source: Rummagene, which extracts columns of genes from supplementary tables. Genes are given as human symbols even where the study used another organism, and not in the table's order.

Column: 41598_2024_Article_52442.nxml-Table_2-Gene
Genes (11): CACNA1C CDH13 CLDN19 FNIP2 IDO2 MAML3 MANBA RAVER2 SLC2A2 SLC7A5 ZNF652
